Paper: PMC8946717
Gene lists read by software from the paper's tables and supplementary files (Rummagene). Names were converted to human gene symbols, whatever the organism studied; row order is not kept.

Column: cancers-14-01457.nxml--Marker
Caption: knowledge regarding the critical regulators of gCSCs that have been linked to therapy response (**Table 1**)  gCSC regulators that have been associated with therapy resistance in GCCSCs In VitroLGR5CD44CD133HMMRE2F1ALDH
Genes (5): E2F1 PROM1 LGR5 CD44 HMMR
